Source: Rummagene, which extracts columns of genes from supplementary tables. Genes are given as human symbols even where the study used another organism, and not in the table's order.

Genes (270): DCX BRD4 FKTN CLN3 BCKDHB GRIN2A ADGRV1 DST APC HEXA CDC73 CHRNE ENG DNAH1 H1-4 B3GALNT2 ARX ANKRD11 KMT2E INVS DMD ATP7B GLI3 CDH1 BCL11B CKAP2L KMT2A ABHD12 BARD1 AR CACNA2D2 BRAT1 CBS IFNGR2 CACNA2D1 ANOS1 GATA1 KCNQ2 HAX1 GCDH CNTNAP1 CCDC40 FANCM CDC20 CHST6 HGD EVC KCNQ1 ACADVL CATSPER1 GLB1 IGF1R ASXL1 FOXF1 FANCL BRIP1 DCLRE1C AMPD2 DNAAF2 ITPA EXT1 CHEK2 ASL GBA2 GPHN CRTAP GJC2 DDC ACAT1 HPS1 BMPR1A FKRP CAVIN1 ACTB ETFA IFT172 AIRE DSP DYSF ANO5 HNF1B COL1A2 FANCC GAMT CHD7 SACK1H ALPL FHL1 FOXG1 IDUA IQCB1 ADCY5 BRCA1 EFEMP2 COL5A1 FOXC1 GALNS IL17RA EXOSC3 KIF7 CNGB1 ANKS6 ALOX12B CFC1 HELLS AUTS2 ADAR ARMC5 ASXL3 FLT3 FOXC2 AGXT EDA KRIT1 CDKN2A KMT2B ABCD1 IFT140 CDKN1C CRB2 EVC2 BMPR2 AP4M1 CRB1 DGAT1 CIC CC2D2A GATA6 GRIN1 HMGCL CEBPA FECH HEXB ERCC6 GRIN2B FOXN1 CD36 EMD DNAH5 IL2RG A2ML1 KCND3 ATP7A ALDH5A1 FOXL2 KAT6B BBS12 GRN COL6A2 ELN GATAD2B DOK7 HDAC8 INPP5E FOLR1 CYP1B1 CAPN10 IBA57 COL4A5 JAG1 DNAJC5 BBS2 AMFR CREBBP GAA FOXP1 DEPDC5 GJB1 LAMA1 CEP290 ATP13A2 BAP1 HOXD13 GRIA2 DNAH8 COL2A1 ABCC2 KIT GCK IKBKG ATP2C1 CDKL5 EPM2A KDM5C CAPN3 ITGB2 HNRNPU FANCA ACADM BLM ESRRB DPAGT1 ACVRL1 ATM EPG5 FAH CCM2 KCNH2 GALK1 COL3A1 ARID1B CDH23 ENO3 COL6A1 GALC CACNA1A GNAS IFT122 LAMA2 FBXO43 GSDME ALPK3 BAG3 CTC1 FH HYAL1 CNOT3 GATA2 ALDH3A2 APOE BUB1B F12 CDKN1B AP5Z1 CLN8 ITM2B COL1A1 DDX3X BPTF ETHE1 ALMS1 IQSEC2 EP300 FLNC GUCY2D DNAI1 HIVEP2 ASPM AXIN2 BRCA2 ARSB DICER1 DYNC2H1 CFTR ADAMTS2 CYP27A1 GJB2 CASR GNE CHST3 GNPTAB FLNA AHI1 KMT2D CPS1 FBXL4 DNAH11 CHST14 AGL FBN1 DBT AGK ABCA4 ATP6V0A2 IMPA1 HSD17B4 IL6ST ALG6 AGRN FLCN
Column: pnas.2606747123.sd02.xlsx-Sheet1-Unnamed_4

Paper: PMC13167724
